Source: Rummagene, which extracts columns of genes from supplementary tables. Genes are given as human symbols even where the study used another organism, and not in the table's order.

Genes (117): ACACA, ACAT1, ACLY, ACO1, ACO2, ACSBG1, ACSBG2, ACSF3, ACSL1, ACSL3, ACSL4, ACSL5, ACSL6, ADPGK, AHCY, AHCYL1, AHCYL2, ALDH1L1, ALDH1L2, ALDOA, ALDOB, ALDOC, BPGM, CA1, CA6, CBR4, CS, DHFR, DHFR2, DHTKD1, DLAT, DLD, DLST, ELOVL1, ELOVL2, ELOVL3, ELOVL4, ELOVL5, ELOVL6, ELOVL7, ENO1, ENO2, ENO3, FAHD1, FASN, FH, FOXK1, FOXK2, FPGS, FTCD, GAPDH, GAPDHS, GCDH, GCK, GNMT, GPI, HACD1, HACD2, HK1, HK2, HK3, HSD17B12, HSD17B8, IDH1, IDH2, IDH3A, IDH3B, IDH3G, IREB2, MAT1A, MAT2A, MAT2B, MDH1, MDH1B, MDH2, ME2, ME3, MTHFD1, MTHFD1L, MTHFD2, MTHFD2L, MTHFR, MTHFS, NNT, OGDH, OGDHL, PDHA1, PDHA2, PDHB, PFKL, PFKM, PFKP, PGAM1, PGK1, PGM2L1, PKLR, PKM, PPT1, PPT2, SCD, SCD5, SDHA, SDHAF2, SDHB, SDHC, SDHD, SFXN1, SFXN3, SHMT1, SHMT2, SLC25A1, SUCLA2, SUCLG1, SUCLG2, TECR, TPI1, TYMS
Column: Table1.XLS-diff_TCA_gene-Table_S1_List_of_the_tricarboxylic_acid_cycle_related_genes_Related_to_Figure_1
Caption: Click here for additional data file

Paper: PMC10033772
